Paper: PMC3102668 (part 1 of 7)
Source: Rummagene, which extracts columns of genes from supplementary tables. Genes are given as human symbols even where the study used another organism, and not in the table's order.

Column: pone.0019774.s017.xls-Lantang-profile_67_dpc-Gene_symbol
Caption: muscle development and divided into several categories (Figure S11, Table S3, Table S4 and **Table S5**)  The muscle developmental STC-GO of Lantang. (XLS)  Click here for additional data file
Genes (9): PLAGL1, DDO, USP7, BTG2, CACNA2D1, ADAMTS20, DLK1, MYH6, COL5A3

Column: pone.0019774.s017.xls-Lantang-profile_76_dpc-Gene_symbol
Caption: muscle development and divided into several categories (Figure S11, Table S3, Table S4 and **Table S5**)  The muscle developmental STC-GO of Lantang. (XLS)  Click here for additional data file
Genes (7): KLF6, FRRS1, IL13RA1, TEAD4, OGT, AGPAT2, ADAM10

Column: pone.0019774.s017.xls-Lantang-profile_77_dpc-Gene_symbol
Caption: muscle development and divided into several categories (Figure S11, Table S3, Table S4 and **Table S5**)  The muscle developmental STC-GO of Lantang. (XLS)  Click here for additional data file
Genes (6): ACADL, IDH3B, CLK1, MYH2, SLC2A4, MYH7

Column: pone.0019774.s017.xls-Lantang-profile_79_10_stages-Gene_symbol
Caption: muscle development and divided into several categories (Figure S11, Table S3, Table S4 and **Table S5**)  The muscle developmental STC-GO of Lantang. (XLS)  Click here for additional data file
Genes (20): SLC2A4, PRDX6, CS, MAPK12, ATF4, CLDN7, PKM, HR, FCGR2B, PDE4A, MYH7, PGK1, PLCD4, BAK1, SAR1B, SOD2, TPI1, CRAT, SUCLG1, ADSL

Column: pone.0019774.s018.xls-Table_S6_1-Supplemental_table_6_1_The_distributions_of_595_genes_probably_related_to_muscle_development
Caption: 595 genes, probably related to muscle development, were identified by GO and pathway analysis (**Table S6**)  Distribution analysis of muscle developmental genes. (XLS)  Click here for additional data file
Genes (80): PPP2R1A, ING2, QDPR, THBS1, SAR1B, CLPTM1L, IGFBP2, ING4, CDC42EP4, TNMD, HDAC2, ATF4, YY1, IRF1, ADAMTS20, AKIRIN2, CNN2, EDNRA, CALM1, MAPK3, TUBB2A, MYOD1, TUBE1, CD200, FBN2, MAP1LC3B, PTK2, ID2, JUN, GTF2I, ITGA5, PPM1A, GPC3, SHC1, ARPC3, MORF4L2, CXCL12, CLTC, APP, SRSF1, HMOX1, ACVR2A, SRC, SMAD4, MEF2A, THY1, ITGB1, ATP2A2, HEY2, MYL1, COPB1, NFATC4, STAT3, USP7, NOTCH2, SPARC, ABCG2, BMP4, GNAS, SFRP4, TYK2, TRIM54, ETV1, TLE5, MAP1A, PTEN, FGD1, MEST, NCSTN, NFKB1, PAPSS1, PRMT5, ACTN1, SLC2A1, ATP1A2, KDR, ACVR1, GAP43, COL1A2, GRK2

Column: pone.0019774.s018.xls-Table_S6_1-Unnamed_1
Genes (73): COL6A1, STMN1, RACK1, MYOZ1, HSPB2, ARPC1B, SMPX, IGF2, AK1, MICAL1, FABP3, DAG1, RYR1, HSPB7, PDCD2, TNNT1, MYOZ3, HSF2, FLNC, PDCD5, MAP1LC3A, MYH7, MYOG, SLC31A2, COL5A3, CAV1, NDUFS4, NDUFS1, RAMP1, TPRKB, MYL11, MAP4, CDH5, FGL2, MEF2D, TNNT3, SLC25A4, DES, ENO3, TGFB3, PDLIM5, MEF2C, MYOZ2, SGCD, ACTN2, BAG3, NAPA, FHL1, POPDC3, MYOM1, TPM3, LAMB1, DSTN, PICALM, TUBA4A, MYBPH, CKM, AMPD1, CA3, AIFM1, CAV2, MLLT3, FOXK2, BAG1, TTN, VDAC1, CACNG1, HSP90AB1, SLN, TPM2, CDKN1A, CRKL, APOBEC2

Column: pone.0019774.s018.xls-Table_S6_1-Unnamed_2
Genes (18): STMN1, AK1, HSF2, FABP3, IGF2, HSP90AB1, FOXK2, PRDX6, CRKL, APH1A, IGFBP2, SERPINE2, RACK1, SLN, TNNT1, HSP90B1, TGFB3, PTN

Column: pone.0019774.s018.xls-Table_S6_1-Unnamed_3
Genes (44): SRF, TNNT3, SPARC, PURA, TPM3, MYF6, SFRP4, FLNC, FGL2, CKM, ARPC3, SLC25A4, ANKRD1, TNNI2, MEF2C, ATF4, THBS3, PDLIM5, MMP2, MYH7, MYOZ1, SMPX, MYL1, GYS1, AMPD1, CDKN1A, DES, EGF, MYOZ2, MAP1A, CFL2, MYL11, ENO3, TPM2, STAT3, CA3, ACTN2, RAMP1, APOBEC2, NRAP, FHL1, FOS, TEAD4, FEZ2

Column: pone.0019774.s018.xls-Table_S6_1-Unnamed_4
Genes (20): MMP2, TNNT1, PTN, FHL1, STMN1, SPARC, MAP1LC3A, CA3, IGFBP2, TNMD, MORF4L2, ANKRD1, PURA, FABP3, MYH7, TPM3, MGP, THBS3, MYOZ2, RACK1

Column: pone.0019774.s018.xls-Table_S6_1-Unnamed_5
Genes (29): MYL11, CKM, CACNG1, TTN, AMPD1, MYOZ3, DES, RAMP1, TPM2, SMPX, MEF2C, SLN, TNNI2, ENO3, SLC25A4, APOBEC2, TNNT3, CASQ1, MYOZ1, HSPA1A, SLC2A4, EGF, SPARC, RYR1, MYL1, ACTN2, POPDC3, BAG3, CDH5

Column: pone.0019774.s018.xls-Table_S6_1-Unnamed_6
Genes (19): LIMA1, TTN, GOLGB1, FLNC, HSPB2, CDKN1A, COPZ1, SMPX, MMP2, MEF2C, THY1, QDPR, NCSTN, MYBPH, IGFBP6, STMN1, HSP90AB1, ACTN2, DSTN

Column: pone.0019774.s018.xls-Table_S6_1-Unnamed_7
Genes (25): SLC25A4, CASQ1, MYH7, HSP90B1, FHL1, CDH5, PPP1R12A, SGCD, NDUFS4, CKM, RACK1, SLN, SPARC, IGF2, SLC2A4, GHR, CAV1, ENO3, CAV2, MGP, SAR1B, TPM2, MYL11, NDUFS1, CD36

Column: pone.0019774.s018.xls-Table_S6_1-Unnamed_8
Genes (66): TCF7L2, CD34, EGF, MEF2C, EP300, STMN1, LAMB1, MTMR14, HSP90B1, ABCG2, PAPSS1, IGFBP2, MAP1A, DAG1, APOBEC2, TYK2, MEN1, VCAM1, ACVR1, FHL2, HSPB2, MYF5, MSTN, CA3, COL6A1, PTN, BCL9, TPM2, SERPINE2, CENPF, TNNT3, RACK1, APP, LSM6, TNMD, MMP14, MICAL1, FGD1, IGF2, BMPR1B, CAV1, RHOB, POPDC3, FEZ2, MYOM1, CXCL12, MAP4, MLLT3, E2F1, SPARC, CNN2, SLC31A2, MMP2, PDCD2, SFRP4, HOXA10, SMAD1, PCLAF, CDH5, PICALM, MAPK3, TBCB, SIRT1, ARPC1B, BTG3, IGFBP6

Column: pone.0019774.s018.xls-Table_S6_1-Unnamed_9
Genes (76): MGP, ATP6AP1, PDLIM5, PPARGC1A, CDIP1, RAP1A, SMPX, ACTN2, TNNI2, IFRD1, UTP11, ATP1A2, MYBPH, MYO18B, SOD2, MYOZ2, ANGPTL4, HSP90AB1, MUSTN1, MB, ITGA9, TTN, GADD45G, SLC2A4, CNN1, FLNC, CALM1, MAPK12, COX7C, FHL1, MYOZ1, FSTL4, UCP3, MAP1LC3B, RYR1, CKM, PPP1CB, TUBA4A, DHRS7, TNNT1, ANKRD1, CFL2, CASQ1, NCOR2, VDAC1, MYH7, PLN, HSPB7, MYL1, AK1, MYL11, PPP2CA, MYOZ3, ENO3, PRMT5, CLIP1, CCNG1, AIFM1, CCN1, ABRA, MYL2, SLC25A4, GADD45A, MAP1LC3A, SAR1B, TPM3, PYGM, ADAMTS20, CD320, ATP2A2, ATF4, MYH2, NRAP, DCUN1D1, FABP3, PPP3CC

Column: pone.0019774.s018.xls-Table_S6_1-Unnamed_10
Genes (66): MYH7, CASQ1, CDKN1A, PPP1CB, PPP2CA, FEZ2, TUBA4A, PPP1R12A, MYH2, UTP11, TGIF1, ATP1A2, PPP2R1A, IGFBP6, PAPSS1, QDPR, HSP90B1, HSP90AB1, BAG3, MORF4L2, RAP1A, COX7C, NDUFS1, MUSTN1, FABP3, MYOZ2, CD320, SMPX, PLN, MAPRE1, NDUFS4, CACNA2D1, TP53, ACTN2, CASQ2, DSTN, MESD, MEF2C, GYS1, SRF, FLNC, CAMK2D, CFL2, DHRS7, TNFRSF12A, STAT3, MYBPH, ARPC3, TNNI2, HSPB7, NRAP, ANKRD1, MYL2, PYGM, FGL2, GADD45A, SETDB1, ADAMTS20, TYK2, MGP, SPARC, FHL1, CNN1, MYL11, FSTL4, BMPR1A

Column: pone.0019774.s018.xls-Table_S6_1-Unnamed_11
Genes (38): CAV1, CAMK2G, MLF1, MYOZ1, CLIP1, EP300, VDAC1, CD74, AMPD1, AK1, ENO3, MB, FOXK2, PPP3CC, DES, SGCD, CA3, MAPK12, TTN, TNNT3, ING2, MYL1, ATF4, MAP1LC3A, CALM1, MTMR14, POPDC3, WWP1, CKM, RYR1, FOS, SMYD2, TPM2, MYOZ3, RAMP1, SLN, CCNG1, TNNT1

Column: pone.0019774.s018.xls-Table_S6_1-Unnamed_12
Genes (57): CRKL, CAV2, PPP2CA, HSP90B1, MYOZ1, DCUN1D1, ACTN2, ATP1A2, ENO3, NPR1, SLC25A4, MYH7, MB, ANGPTL4, MAPK12, CDC42EP1, SAR1B, FHL1, TTN, UCP3, NAPA, HSP90AB1, RYR1, SLC2A4, PICALM, DES, TNNT1, RACK1, EP300, CAV1, NDRG2, MTMR14, FABP3, GHR, MLF1, DAG1, MEF2D, NCOR2, FERMT2, MYOZ2, TLE5, MAP1LC3A, NDUFS1, JAK1, ING2, GNAS, EPAS1, APOBEC2, TPM3, COL6A1, MGP, IGF2, AIFM1, GADD45G, CD36, FOXO1, FOXK2

Column: pone.0019774.s018.xls-Table_S6_1-Unnamed_13
Genes (38): TNFRSF12A, TPM2, CASQ1, CNN1, ARPC1B, BTG2, MYL1, BAG3, ABRA, MUSTN1, CCNG1, MYF6, MYBPH, CA3, TNNT3, EGF, FLNC, MYL11, MYOZ3, SMPX, TNNI2, PRDX6, ATF4, CKM, HSPA1A, MEF2C, CAMK2D, AMPD1, PDLIM5, MORF4L2, ANKRD1, THY1, MYOM1, WWP1, AK1, CFL2, SRF, GYS1

Column: pone.0019774.s018.xls-Table_S6_1-Unnamed_14
Genes (79): MTMR14, CASQ1, JUN, APP, BAG3, GPD1, VCAM1, AIFM1, MYL11, NDUFS1, CAV2, SLC2A4, PRDX6, PPP1CB, MYOZ3, CACNA2D1, PDLIM5, ITGB1, PDCD2, SOD2, CXCL12, HRAS, PPP2R1A, GYS1, MYF6, TPM2, PPP3CC, ATP1A2, AKIRIN2, MAPK12, QDPR, GADD45A, SENP2, MYBPH, HSF1, ATP6AP1, MEF2D, CAV1, MGP, RAMP1, CDIP1, FERMT2, TGIF1, FOXK2, FHL1, ANKRD1, TPM3, TNNT3, TNNT1, SRF, TTN, SRSF1, FAN1, MYL1, PICALM, TBCB, PLN, SLN, BMPR1A, MB, SMAD4, SIRT1, CALM1, GTF2I, CCNG1, MEF2C, NRAP, DCUN1D1, TNNI2, ATF4, PPM1A, ATP2A2, CAMK2G, DAG1, SPARC, SGCD, CKM, RAP1A, HSP90AB1

Column: pone.0019774.s018.xls-Table_S6_1-Unnamed_15
Genes (39): ABRA, MLLT3, NFATC3, LSM6, HSPB2, BTG2, FOS, HSPB7, HSPA6, RACK1, PDCD5, CRELD1, VDAC1, IGFBP6, CA3, COL6A1, TUBA4A, HSPA1A, MYOM1, SLC25A4, APOBEC2, DES, AK1, MYOZ1, ENO3, JAK1, ARPC1B, COX7C, MAP4, MMP2, RYR1, MUSTN1, MAPK3, MYOZ2, SMYD2, CD74, EGF, FLNC, MAFG

Column: pone.0019774.s018.xls-Table_S6_1-Unnamed_16
Genes (35): MAPK3, CFL2, BTG2, SOD2, CNN1, POPDC3, JAK1, FOS, NDUFS4, MYOZ1, SMPX, HSPA1A, CCNG1, PDCD5, ANKRD1, TNNT3, ARAF, APOBEC2, PPP1CB, CACNG1, SLN, CAMK2D, TPM2, CA3, GRSF1, ENO3, FLNC, AMPD1, ACTN2, ABRA, CCN1, EGF, MUSTN1, MYOM1, WWP1

Column: pone.0019774.s018.xls-Table_S6_1-Unnamed_17
Genes (33): RACK1, MAP1LC3A, CRKL, IGF2, DES, CAV2, HSP90AB1, CKM, TTN, FABP3, MYL11, MGP, SAR1B, CASQ1, PICALM, PPP2CA, DAG1, IFRD1, RYR1, AK1, HSP90B1, MYOZ3, MYH7, MEF2C, MYOZ2, AIFM1, CD74, CDC42EP2, NDRG2, TNNT1, ARPC1B, USF2, NDUFS1

Column: pone.0019774.s018.xls-Table_S6_1-Unnamed_18
Genes (35): CD200, BMP4, HEY2, GAP43, CSRP2, CALM1, ARPC3, SERPINE2, PTN, HSF2, ACTN1, GATA6, TLE5, IGFBP2, SPARC, ID2, MAP1LC3A, STMN1, MTMR14, TBCB, MTMR7, PPP2R1A, PPP2CA, MDFI, APP, ATP1A2, COPZ1, HDAC2, PTEN, MAPK3, ATP6AP1, MAP1A, CXCL12, ETV1, CNN2

Column: pone.0019774.s018.xls-Table_S6_1-Unnamed_19
Genes (69): TEAD4, MYOM1, CCNG1, FLNC, GNAS, APOBEC2, ATF4, MYL2, IGF2, AMPD1, MYH3, MEST, ENO3, FHL1, SMPX, SLN, TNMD, MYF5, TNNT3, HSPB2, TUBA4A, ATP1B4, MAP2K1, DLK1, HSP90B1, FGL2, SLC25A4, CAV1, CASQ2, COL1A2, MYOZ2, ARPC1B, CA3, TNNI2, TPM3, GPC3, PPP1R12A, MMP2, MEF2C, SAR1B, PDLIM5, TTN, THBS3, MYH7B, CKM, RYR1, ITGB1, POPDC3, MYH2, CFL2, CASQ1, MESD, MSTN, MYOZ1, SPARC, SMAD4, KDR, AK1, SLC31A2, DES, MYL1, MYH7, CDKN1A, ADAMTS20, MYL11, TPM2, TNNT1, CACNA2D1, ACTN2

Column: pone.0019774.s018.xls-Table_S6_1-Unnamed_20
Genes (32): CNN2, GTF2I, STAT3, PAPSS1, SRSF1, SPARC, THBS3, ACVR1, COL1A2, PRMT5, TNNT1, ITGA5, MYH7B, THY1, MMP2, VCAM1, MESD, MEST, PDCD5, CCNG1, QDPR, MMP14, PCLAF, MYF5, TLE5, APP, LIMA1, ACTN1, TNMD, FBN2, ATF4, TGIF1

Column: pone.0019774.s018.xls-Table_S6_1-Unnamed_21
Genes (44): FABP3, MLF1, TNNT3, DES, IGF2, FEZ2, MYH7, TPM2, HSP90AB1, ENO3, SLC31A2, AMPD1, CAV1, FGL2, EGF, CA3, PDLIM5, SMPX, CREBZF, MYOZ1, MYOG, SLN, RACK1, FLNC, TTN, MYL11, MEF2C, GPD1, CKM, VDAC1, CAV2, MEF2D, GOLGB1, AKIRIN2, SLC25A4, PPP2CA, MYL1, CD36, FHL1, RAMP1, RYR1, APOBEC2, NRAP, MYOZ3

Column: pone.0019774.s018.xls-Table_S6_1-Unnamed_22
Genes (22): CA3, FABP3, HSP90AB1, STMN1, APH1A, IGF2, CD36, TTN, MYL11, FLNC, IGFBP2, TNNT1, ITGB1, RACK1, HSP90B1, FHL1, MYOG, MYOZ2, GOLGB1, PPP1CB, HDAC2, PPP2CA

Column: pone.0019774.s018.xls-Table_S6_1-Unnamed_23
Genes (27): EGF, MAPK12, CDH5, ENO3, TNNI2, MMP14, COL1A2, SPARC, NRAP, SFRP4, CD34, THBS3, MMP2, ACTN2, CACNG1, MYL1, CKM, SLC25A4, TNNT3, CAV1, STAT3, DES, HOXA10, GYS1, CASQ1, THY1, MYOZ1

Column: pone.0019774.s018.xls-Table_S6_1-Unnamed_25
Genes (35): NRAP, NOTCH4, MYL11, APOBEC2, MYOZ1, MAPK12, ACTN2, TTN, CAV1, TNNI2, MYH2, HSPB7, PLN, CASQ1, PYGM, TUBA4A, SRSF1, ENO3, CAV2, SLC25A4, MYOZ3, DES, TNNT3, AMPD1, RYR1, FEZ2, MYH7, SLC2A4, MYL1, DHRS7, GYS1, NAPA, CASQ2, GPD1, FGL2

Column: pone.0019774.s018.xls-Table_S6_1-Unnamed_26
Genes (117): FZD6, GTF2I, MYF5, SRSF1, HMOX1, MYLK, MYH7B, TGFB1, CNN2, EGF, CD200, ABCG2, SOX17, SERPINE2, ARHGEF11, MSN, MAP2K1, SLC31A2, CASQ2, NOTCH2, JAG1, BMPR1A, APOBEC2, MEF2A, CAV2, CXCL12, GNAS, IGFBP2, AMPD1, MSTN, STMN1, ITGB1, BCL9, PLCB4, VCAM1, CAV1, LAMB1, MEF2C, TYK2, MYL1, SFRP4, TNNI2, ADAMTS20, PPP3CA, ETV1, AKIRIN2, RYR1, MAP3K7, CALCRL, RPS6KA5, CDH5, GUCY1B1, COPB1, TLE5, PYGM, CLTC, MESD, THY1, CASQ1, MEST, MYH3, GPC3, CASK, CREBZF, ACTN1, MAPK1, GOLGB1, NPR1, E2F1, SRC, ITGA6, SIRT1, EP300, CA3, DMD, ING4, TTN, STIM1, APP, MYH2, FGD1, RAMP1, FHL2, ATP1B4, SMAD1, FBN2, DLK1, PAPSS1, NR2F2, SPARC, FGL2, ATP2A2, FEZ2, CTNNA1, MMP14, GPD1, IVNS1ABP, CD34, TNMD, CENPF, MGP, MYOD1, CACNA2D1, KLF6, KDR, TUBE1, HDAC2, ACVR1, SMAD4, PICALM, MYL11, THBS3, CDC42EP2, PCLAF, LIMA1, MMP2, NCSTN

Column: pone.0019774.s018.xls-Table_S6_1-Unnamed_27
Genes (67): CLIP1, SLC25A4, UTP11, NRAP, CKM, ATF4, FABP3, MYOZ2, SLC2A4, TPRKB, ANKRD1, UCP3, BAG1, ABRA, PPP3CC, TNFRSF12A, FLNC, RACK1, TNNT3, HSPA6, MAP1LC3A, ATP1A2, HSPA1A, BAG3, GADD45G, DAG1, FHL1, DES, MUSTN1, DCUN1D1, CCN1, PRDX6, PDCD5, HSF2, MYBPH, ARPC5L, GADD45A, LSM6, ANGPTL4, MAP4, TNNT1, NDUFS1, SOD2, ACTN2, SERPINE1, IGFBP6, CFL2, PPP1CB, MYH7, KLF15, TPM3, PRMT5, GRSF1, VDAC1, HSPB7, TPM2, CCNG1, THBS1, NDUFS4, TUBA4A, ENO3, CACNG1, MAP1LC3B, ITGA9, JAK1, ARAF, MORF4L2

Column: pone.0019774.s018.xls-Table_S6_1-Unnamed_28
Genes (91): MTMR14, MLLT3, DAG1, LETM1, STAT3, FHL1, ITGA5, MYBPH, PDCD5, GADD45G, MORF4L2, MCAT, NAPA, JAK1, PRMT5, QDPR, HSF2, CDKN1A, VCAM1, CLPTM1L, FOXO1, TNFRSF12A, HSPB2, MMP2, HMGN4, CFL2, UTP11, BAG1, TGIF1, MAP1LC3B, SRSF1, GRSF1, PPP2R1A, HSPA1A, SLC25A4, SERPINE1, THBS1, LSM6, OTUB1, PPP1CB, PPM1A, CACNG1, TUBA4A, MEF2C, ATF4, CALM1, MYF6, FLNC, MYH2, COL6A1, RHOB, ACTN2, SOD2, COPZ1, ARAF, IGFBP6, ANKRD1, HSF1, GADD45A, MYOZ2, BAG3, HSPB7, TNNI2, CASQ2, PDLIM5, MAFG, DSTN, EIF2B1, PPP2CA, MUSTN1, HSPA6, MAPKAPK5, DHRS7, MAPK3, GYS1, PPP1CA, ATP1A2, NRAP, PPIL2, TP53, ARPC5L, ITGA9, IKBKG, CCN1, SPARC, DES, HSP90AB1, CAMK2D, NCOR2, THBS3, CTNNA1

Column: pone.0019774.s018.xls-Table_S6_1-Unnamed_29
Genes (47): WWP1, MLF1, SAR1B, AMPD1, AK1, IGF2, MYH7, CAV1, MGP, EGF, CDH5, STMN1, ENO3, MB, TNNT3, MYL1, SGCD, MYOM1, VDAC1, RYR1, CAV2, NDRG2, MYL11, FOS, CA3, CASQ1, CCNG1, RHOQ, USF2, RAMP1, NDUFS1, TPM2, MYOZ3, RACK1, MYOZ1, TTN, PYGM, SLN, CKM, CD74, FABP3, TNNT1, MAPK12, AIFM1, GPD1, ARPC1B, APOBEC2

Column: pone.0019774.s018.xls-Table_S6_1-Unnamed_30
Genes (51): PLN, TNNT1, FHL1, IGFBP6, ACTN2, DES, COX7C, PPP1CB, MUSTN1, CD74, TLE5, MGP, MYOM1, MAPK12, TTN, MAP4, IGF2, MAP1LC3A, VDAC1, RAP1A, NDUFS1, GADD45G, SLC25A4, HSPB2, DHRS7, FERMT2, UCP3, GADD45A, TPM3, ANGPTL4, MYOZ2, FABP3, ENO3, ABRA, PPARGC1A, ARPC3, MLF1, SMPX, HSP90B1, NDRG2, RACK1, ARHGEF11, RYR1, NDUFS4, TPM2, ARPC1B, MYH7, LSM6, HSPB7, MB, APOBEC2

Column: pone.0019774.s018.xls-Table_S6_1-Unnamed_31
Genes (40): ATP1A2, CTNNA1, CAMK2D, CLIP1, KDR, MYL11, CASQ1, MYOZ3, WWP1, MYL1, ING4, CKM, SLN, EGF, PYGM, MTMR14, AKIRIN2, DCUN1D1, SMAD4, HSF1, AK1, SPARC, PPM1A, CCNG1, PDLIM5, ATF4, MYOZ1, GYS1, GPD1, CFL2, AMPD1, RAMP1, CALM1, THY1, CACNA2D1, PPP3CA, TNNI2, CA3, CAV1, APP

Column: pone.0019774.s018.xls-Table_S6_1-Unnamed_32
Genes (25): PPP1R12A, SPARC, HSP90B1, CAV2, CD36, EPAS1, MLF1, THY1, MMP2, ITGB1, CDH5, RACK1, CAV1, CACNA2D1, FOS, MGP, MYL1, IGF2, IGFBP6, CASK, BTG3, CKM, MYL11, CCN1, APP

Column: pone.0019774.s018.xls-Table_S6_1-Unnamed_33
Genes (41): CASQ1, TPM3, EP300, NRAP, TPM2, MB, DES, TTN, ACTN2, SLC25A4, CCNG1, PDCD5, ATF4, MYH7, MAPK12, MYBPH, TNNT1, TNNT3, CDKN1A, MYOM1, MYH2, PPP3CC, MYOZ2, CA3, WWP1, SMPX, CALM1, ENO3, SLC2A4, APOBEC2, HSPB7, NFATC3, RYR1, TNNI2, MUSTN1, MYOZ1, AMPD1, FLNC, TPRKB, PPP1CB, TUBA4A

Column: pone.0019774.s018.xls-Table_S6_1-Unnamed_34
Genes (29): EGF, CACNG1, WWP1, SLN, SLC25A4, GYS1, PYGM, GPD1, MYOZ3, MAP1LC3A, NRAP, CASQ1, MAPK12, AK1, AMPD1, RACK1, MYL1, MYBPH, NFATC3, TNNI2, CCNG1, MYL11, MYOM1, TPRKB, ENO3, TTN, RYR1, MYOZ1, TNNT3

Column: pone.0019774.s018.xls-Table_S6_1-Unnamed_35
Genes (36): FLNC, TNNT1, CCN1, STAT3, HSP90AB1, MB, CDH5, SPARC, SMPX, DES, GADD45A, MYH2, MYOZ2, BAG3, HSPB7, MORF4L2, TEAD4, CKM, APOBEC2, FOS, NDUFS1, HSPA1A, DHRS7, FHL1, SOD2, THY1, CAV1, ANKRD1, TLE5, POPDC3, TPM2, MYF6, TPM3, PDLIM5, TNFRSF12A, MYH7

Column: pone.0019774.s018.xls-Table_S6_1-Unnamed_36; pone.0019774.s018.xls-Table_S6_2-Unnamed_4
Genes (73): ID1, DCUN1D1, IGFBP3, GADD45G, COL1A2, PPP3CA, CLIP1, MAP3K7, MYOD1, PPP1R12A, CLTC, ERG, GUCY1B1, MEF2A, DLK1, CABIN1, AKIRIN2, ACVR2A, SPARC, ID2, ATP2A2, FN1, FHL1, SAR1B, PLCB4, CASQ2, CALCRL, MYH3, ING4, KLF6, TNNI2, ATF6, EDNRA, CXCL12, MYLK, INSR, BMPR1A, APP, MYL1, GNAS, MAP4, CTNNA1, YY1, SMYD2, TRPC1, THY1, ITGB1, ING2, NOTCH2, PPHLN1, ATF4, HMOX1, KDR, BMPR2, ICAM1, SAMD4A, MAP2K1, ITGA6, MSN, ETV1, COPB1, SLC31A2, FZD6, USP7, RPS6KA5, GPC3, CACNA2D1, MAPK8, MSTN, SMAD4, ADAMTS20, NFKB1, CCPG1

Column: pone.0019774.s018.xls-Table_S6_1-Unnamed_38; pone.0019774.s018.xls-Table_S6_2-Unnamed_6
Genes (5): DAG1, SLC31A2, CYP27A1, PTK2, CASQ2

Column: pone.0019774.s018.xls-Table_S6_2-Unnamed_0
Genes (25): ENO3, TNNT1, NDUFS1, RAMP1, SLC2A4, MYL1, TNNT3, TPM3, AMPD1, ATF4, MYL11, POPDC3, DES, MYOZ3, AK1, PDLIM5, MYH7, TTN, TNNI2, MYOZ1, SGCD, P2RY1, CACNG1, RYR1, VDAC1

Column: pone.0019774.s018.xls-Table_S6_2-Unnamed_1
Genes (21): IGFBP2, QDPR, SHC1, MAPRE1, HDAC2, MORF4L2, CENPF, TUBE1, TLE5, FGD1, SETDB1, PAPSS1, THBS1, MARK1, GRK2, GTF2I, PTEN, MESD, SLC2A1, PTN, YY1

Column: pone.0019774.s018.xls-Table_S6_2-Unnamed_2
Genes (51): BCL9, CASK, LIMA1, TYK2, THBS1, MMP14, FERMT2, EP300, CREBZF, APP, E2F5, SMAD1, SIRT1, SRC, MMP2, NCSTN, CASQ2, ITGA5, MAPK13, CENPF, ABCG2, FLNB, FGF11, TP53, DSTN, NCOR2, GOLGB1, CD34, OTUB1, BTG3, BMPR1B, FHL2, HDAC7, SOX17, TUBE1, SFRP4, EIF2B1, CDH5, PCLAF, JAK2, MDGA1, PPP2R1A, SRSF1, DLK1, RHOB, VCAM1, SENP2, THBS3, COPZ1, ACVR1, E2F1

Column: pone.0019774.s018.xls-Table_S6_2-Unnamed_3
Genes (8): SMYD2, SOD2, MAPK12, WWP1, CASQ1, CCNG1, AMPD1, CKM

Column: pone.0019774.s018.xls-Table_S6_2-Unnamed_8
Genes (27): NFATC4, TNMD, CD200, EDNRA, HOXA10, ITGA5, PTN, IKBKB, ETV1, ITGA9, SRC, TRIM54, MAP1A, ATP2A2, NR2F2, JUN, CDC42EP4, FBN2, MTMR7, ACTN1, TUBB2A, HEY2, CNN2, BMP4, CD320, GAP43, APP

Column: pone.0019774.s018.xls-Table_S6_2-Unnamed_9
Genes (25): STMN1, GAP43, CDC42EP4, TRIM54, ACTN1, ITGA5, NR2F2, PTN, FBN2, CSRP2, MTMR7, ETV1, NFATC4, IGFBP3, SERPINE2, MAP1A, HEY2, BMP4, MDFI, MAPK3, CD320, SRC, CD200, APP, CNN2

Column: pone.0019774.s018.xls-Table_S6_2-Unnamed_11
Genes (25): GNAS, FERMT2, TUBB2A, GPC3, FLNC, MYH3, ITGA5, MAP2K1, MYOM1, ING4, MAP3K7, NOTCH2, ACVR1, COL1A2, IFRD1, GHR, CDC42EP4, MYH7B, MEST, TNMD, FBN2, MYL2, MYOD1, COL5A3, PPP1R12A

Column: pone.0019774.s018.xls-Table_S6_2-Unnamed_15
Genes (11): CDC42EP2, CLTC, FEZ2, COL5A3, NFKB1, HMOX1, HOXA10, FGL2, KDR, FN1, ING4

Column: pone.0019774.s018.xls-Table_S6_2-Unnamed_16
Genes (6): NOTCH4, CAV1, FEZ2, CAV2, PPARGC1A, DACH2

Column: pone.0019774.s018.xls-Table_S6_2-Unnamed_17
Genes (18): DMD, PPARGC1A, DHRS7, MYF6, FEZ2, CAV1, CDC42EP2, STIM1, ATP1B4, FGL2, IVNS1ABP, DACH2, ITGA6, MYH2, NOTCH4, CAV2, ADAMTS20, KLF6

Column: pone.0019774.s018.xls-Table_S6_2-Unnamed_18
Genes (38): MGP, ABRA, ACTN2, MYO18B, ATF6, FABP3, NRAP, GADD45A, CCN1, ANGPTL4, HSPB7, MYBPH, GADD45G, UCP3, CFL2, LETM1, MB, CD36, FHL1, IKBKG, ATP1B4, BAG3, MUSTN1, SLC25A4, FLNC, PLN, MYOZ2, DHRS7, FSTL4, ATP2A2, ANKRD1, MYH2, ITGA9, MYL2, PPARGC1A, PRMT5, CD320, BAK1

Column: pone.0019774.s018.xls-Table_S6_2-Unnamed_19
Genes (45): UCP3, GADD45G, NRAP, MAP1LC3A, PRMT5, DAG1, MYOZ2, PDCD5, CDKN3, ABRA, MYF6, ARAF, LETM1, ANGPTL4, IGFBP6, MB, TNFRSF12A, MAP1LC3B, UTP11, DHRS7, SERPINE1, KLF15, SLC25A4, LSM6, MCAT, ITGA9, FLNC, BAK1, PLN, ACTN2, FABP3, GADD45A, FOXO1, IKBKG, CD320, CFL2, FHL1, TPRKB, BAG3, CCN1, PPARGC1A, MUSTN1, HSPB7, MYBPH, ANKRD1

Column: pone.0019774.s018.xls-Table_S6_2-Unnamed_22
Genes (6): CCNG1, FOS, GYS1, BTG2, ABRA, GHR

Column: pone.0019774.s018.xls-Table_S6_2-Unnamed_24
Genes (8): EGF, ABRA, CRELD1, CCNG1, ENO3, BTG2, AK1, FOS

Column: pone.0019774.s018.xls-Table_S6_2-Unnamed_25
Genes (6): GYS1, ENO3, CCNG1, MYL1, GPD1, PYGM

Column: pone.0019774.s018.xls-Table_S6_2-Unnamed_26
Genes (8): CRKL, CCNG1, EGF, CD74, ABRA, FOS, AK1, CRELD1

Column: pone.0019774.s018.xls-Table_S6-3-pig_Gene_symbol
Genes (10): UCP3, ENO3, PPARG, PLN, ABRA, ANGPTL4, FOS, ACADL, ACADM, PPARA

Column: pone.0019774.s018.xls-Table_S6-3-human_Gene
Genes (14): ACADL, PPARA, SPARC, CASQ1, ACADM, HSPB1, FOS, PPARG, ANGPTL4, PLN, AK1, ENO3, UCP3, ABRA

Column: pone.0019774.s020.xls-LR2_vs_LR1-up_regulation-pig_Gene_symbol
Caption: insight into the biological functions of the DE genes identified, GO analyses were preformed (**Table S8**)  GO pathways of DE genes. (XLS)  Click here for additional data file
Genes (6): ARPC1B, TPRKB, COL6A1, EPHX1, SCAP, LAMB1

Column: pone.0019774.s020.xls-LR2_vs_LR1-up_regulation-human_Gene
Caption: insight into the biological functions of the DE genes identified, GO analyses were preformed (**Table S8**)  GO pathways of DE genes. (XLS)  Click here for additional data file
Genes (78): TYMS, SCAP, PAIP1, LUC7L3, HACD1, NDUFS1, SGCD, NAPA, INPPL1, ECI1, TXN2, SLBP, PICALM, EXOSC5, DDAH2, SNF8, UBE2J2, HSPB3, TGFB2, HNRNPUL1, PDCD5, NDUFS4, ARF6, ARL6IP5, ELOF1, BAG1, MAN1B1, PDCD2, NCAPG2, FOXK2, HSF2, G3BP2, TERF2IP, VDAC1, SFT2D1, HSPB2, FANCG, KDELR3, RSRC1, DECR2, RNASEK, TPRKB, CCT4, NDUFS8, CMTM3, ADI1, COL6A1, ARPC1B, HSPB1, AIFM1, HADHB, EPHX1, UBXN4, MAP1LC3A, HSPB7, NOP14, PDLIM7, PINK1, DAG1, EIF4H, SLC31A2, NDUFB7, PDHB, MLLT3, HNRNPDL, ASNS, LDHA, FLNC, DERL2, DHX15, MYOM1, PITPNB, NDUFAB1, PABPC4, NDUFA10, IFT25, UBA3, LAMB1

Column: pone.0019774.s020.xls-LR2_vs_LR1-down_regulation-pig_Gene_symbol
Caption: insight into the biological functions of the DE genes identified, GO analyses were preformed (**Table S8**)  GO pathways of DE genes. (XLS)  Click here for additional data file
Genes (19): MAPK9, FSCN1, SLC4A2, PRMT1, CHD3, SERPING1, ANGPTL6, KDR, SRSF2, PLOD2, EIF4G2, FBN2, CXCL12, CDH11, SMARCA5, CLTC, CCNB1, ADAMTS20, COL1A2

Column: pone.0019774.s020.xls-LR2_vs_LR1-down_regulation-human_Gene
Caption: insight into the biological functions of the DE genes identified, GO analyses were preformed (**Table S8**)  GO pathways of DE genes. (XLS)  Click here for additional data file
Genes (141): RNF207, SNRPG, TMED2, HABP4, SMAP1, ANO10, CNMD, PA2G4, KLHL20, S100B, LXN, SF3B2, NCAPH, UBA5, VAT1, BCL11A, SPIN1, PAFAH1B3, SLC4A2, TCFL5, TAX1BP1, GNAI3, CDC40, CXCL14, RNPS1, RAB1A, KATNA1, YY1, CHD3, PRMT5, HMGCS1, RBM5, KHDRBS1, RPA1, CPSF3, GPC3, TLE5, PPIC, ZW10, CLTC, SLC25A36, EIF2A, CSNK1A1, NIBAN1, PLD3, PIGC, FERMT2, SBDS, CLPTM1L, MAP1LC3B, FSCN1, KAT7, P3H4, UBE2E2, ELAVL4, TRIP12, LAT2, NUDC, SRSF2, DDX39A, ISCU, NONO, ACVR2A, SLC25A1, OLFM1, FBN2, PAPSS1, HOXA10, EIF4G2, SYPL1, SERP1, RARS1, SEC23B, AKIRIN2, FDFT1, GMNN, CHST10, PPIL4, WLS, MPZL2, ITSN1, NUP85, ING2, B4GALT4, SH3GL1, TGFBI, MLX, CUL4A, STX12, PTPRF, PTTG1, RSL24D1, TWIST2, ING4, SAFB2, FYN, MORF4L2, CRCP, ACTN1, CDC42EP4, CCNI, GTF2I, GAS2, BECN1, GRK2, NAE1, PRMT1, KDR, CDC23, APH1A, UBE2C, ADAMTS20, NSF, ABI1, THY1, WWP2, MAPK9, SERPING1, CXCL12, MAPK3, DPYSL3, ANGPTL6, PTK2, HSD17B12, SNX3, SNX17, GNB2, RRAGC, PDK2, ALYREF, RAD51D, PIAS3, FZD5, GAP43, ERGIC1, VKORC1, FIS1, PLOD2, FEZ1, RNF114, WDR48

Column: pone.0019774.s020.xls-LR3_vs_LR2-up_regulation-human_Gene
Caption: insight into the biological functions of the DE genes identified, GO analyses were preformed (**Table S8**)  GO pathways of DE genes. (XLS)  Click here for additional data file
Genes (10): HSPB1, VKORC1, TGFBI, NFKBIB, ASNS, SRSF2, PURA, PACSIN3, FEZ2, FLNC

Column: pone.0019774.s020.xls-LR3_vs_LR2-down_regulation-human_Gene
Caption: insight into the biological functions of the DE genes identified, GO analyses were preformed (**Table S8**)  GO pathways of DE genes. (XLS)  Click here for additional data file
Genes (18): MAN1B1, HSF2, RNASEK, DAP, ATG4C, ELOF1, FOXK2, UBE2S, HNRNPDL, PTN, RACGAP1, CCT4, SFT2D1, CMTM3, GMNN, IFT25, EIF4G2, DHX15

Column: pone.0019774.s020.xls-LR4_vs_LR3-up_regulation-human_Gene
Caption: insight into the biological functions of the DE genes identified, GO analyses were preformed (**Table S8**)  GO pathways of DE genes. (XLS)  Click here for additional data file
Genes (6): HSPB1, SEC62, HSPA1A, SLC6A12, PDLIM7, HACD1

Column: pone.0019774.s020.xls-LR4_vs_LR3-down_regulation-human_Gene
Caption: insight into the biological functions of the DE genes identified, GO analyses were preformed (**Table S8**)  GO pathways of DE genes. (XLS)  Click here for additional data file
Genes (14): PTN, MORF4L2, TGFBI, HNRNPDL, PURA, GAS2, HSPB3, SEC13, DPYSL3, HMGCS1, DAP, INPPL1, MAP1LC3A, CBX3

Column: pone.0019774.s020.xls-LR5_vs_LR4-up_regulation-human_Gene
Caption: insight into the biological functions of the DE genes identified, GO analyses were preformed (**Table S8**)  GO pathways of DE genes. (XLS)  Click here for additional data file
Genes (19): PARN, EIF4G2, UQCRFS1, UBE3A, ELOF1, LUC7L3, SGCD, CD36, NDUFS1, RNASEK, PDHB, HNRNPDL, NDUFS8, PRKAG2, ETFB, SFT2D1, NDUFAB1, NDUFS4, NDUFC2

Column: pone.0019774.s020.xls-LR5_vs_LR4-down_regulation-human_Gene
Caption: insight into the biological functions of the DE genes identified, GO analyses were preformed (**Table S8**)  GO pathways of DE genes. (XLS)  Click here for additional data file
Genes (16): GOLGB1, ASNS, HACD1, MAPRE3, RSL24D1, CSNK1G2, FLNC, THY1, HSPB2, PDLIM7, HSPB1, CDO1, DDAH2, PSMA2, ANAPC13, MAZ

Column: pone.0019774.s020.xls-LR6_vs_LR5-up_regulation-pig_Gene_symbol
Caption: insight into the biological functions of the DE genes identified, GO analyses were preformed (**Table S8**)  GO pathways of DE genes. (XLS)  Click here for additional data file
Genes (7): ETFB, SLC38A4, MAPK12, MLYCD, EIF4G2, ADAMTS20, PNPLA2

Column: pone.0019774.s020.xls-LR6_vs_LR5-up_regulation-human_Gene
Caption: insight into the biological functions of the DE genes identified, GO analyses were preformed (**Table S8**)  GO pathways of DE genes. (XLS)  Click here for additional data file
Genes (73): SLC25A12, PECR, PRMT5, HSPB1, FLNC, SH3KBP1, PIGC, DNAJB5, CDIP1, VARS1, VDAC1, EIF4G2, ADAMTS20, HSPB7, TAF12, TIMM13, MAP1LC3A, SLC37A4, CUL4A, PNPLA2, ECSIT, ASNS, HSD17B12, CLEC7A, KLHDC3, HADHB, HSPB3, AIFM1, PDHB, OGDH, NDUFC2, ZNF154, ACOT1, NMT1, ALAS1, CD320, PA2G4, SIK2, PDK2, LRPPRC, LDHA, LGTN, CBX5, RIGI, MTARC2, GYG1, MLYCD, STRADB, NNT, SLC38A4, SNRPG, TRAK1, NDUFS8, IFRD1, ETFB, MAP1LC3B, PPP1R3B, PER1, NDUFAB1, GPR157, HMOX2, TIMM17A, NDUFA5, TAMM41, PSMG2, TIMM44, UTP11, PHB2, ECI1, AFF3, SNX3, FH, UQCRFS1

Column: pone.0019774.s020.xls-LR6_vs_LR5-down_regulation-pig_Gene_symbol
Caption: insight into the biological functions of the DE genes identified, GO analyses were preformed (**Table S8**)  GO pathways of DE genes. (XLS)  Click here for additional data file
Genes (14): RHOB, SOX18, SRSF2, ARPC1B, LAMB1, COL6A1, CCL4, CCNB1, SIRT1, FSCN1, SEC62, BMPR1B, CDH11, CXCL12
